Paper: PMC8908591
Gene lists read by software from the paper's tables and supplementary files (Rummagene). Names were converted to human gene symbols, whatever the organism studied; row order is not kept.

Column: 13578_2022_Article_768.nxml--Target_genes
Caption: Based on the DrugBank database, we obtained 74 antidiabetic drugs up to July **2**  Main characteristics of the antidiabetic drugs included in the PPI networkEPHX2HSD11B1PYGLDPP4NFKB2NFKB1PPARGPPARAPTPN1INSRCYP1A2GPR119FBP1ABCC8KCNJ8CYP2C9GLP1RCALCRRAMP1RAMP2RAMP3MGAMSLC5A2CYP1A1CYP2A6CYP2D6CYP3A4UGT1A9UGT2B4UGT2B7GAAGANABGANCAMY2APRKAA1SICYP2C8KCNJ1CBR1MAOBUGT1A1IGF1RCYP2C19PTGS1IDECYP3A5CYP3A7CYP2C18ACSL4PPARDRXRARXRBRXRGCYP2B6CYP2E1UGT1A3CPENOVLRP2IGFBP7PCSK2PCSK1PRKAB1ETFDHGPD1CYP11B1CYP51A1CYP17A1CYP21A2IKBKBSERPINE1SLC29A1ESRRGESRRAGSTP1CYP19A1UGT1A4UGT1A6UGT1A7UGT1A8UGT1A10UGT2B15MMELPLAMY1AKCNJ11HTR2CHTR2AABCC9ABCB11ABCA1CFTRCPT1ATRPM4VEGFAMPO
Genes (95): PYGL, UGT1A8, PCSK2, IGF1R, CYP19A1, UGT1A10, GSTP1, SLC29A1, PRKAB1, VEGFA, CYP17A1, MME, CFTR, PPARG, CYP2C18, SERPINE1, CYP2A6, GPD1, CYP2D6, ETFDH, CALCR, HTR2A, UGT2B7, PPARD, TRPM4, CYP2E1, CYP2C9, UGT1A6, ABCC9, LRP2, KCNJ11, RXRG, CYP3A5, PPARA, UGT1A1, HTR2C, UGT1A7, CYP2B6, KCNJ8, NFKB2, UGT2B4, PTGS1, CYP51A1, IGFBP7, CPE, DPP4, AMY2A, ESRRA, CYP2C8, CYP3A7, SLC5A2, LPL, ABCB11, MAOB, PCSK1, CPT1A, MGAM, UGT2B15, MPO, IDE, CYP1A2, ESRRG, CYP11B1, ABCA1, ABCC8, CYP2C19, EPHX2, UGT1A3, GANAB, UGT1A9, GAA, INSR, CYP1A1, RAMP3, FBP1, GLP1R, AMY1A, PTPN1, PRKAA1, KCNJ1, ACSL4, IKBKB, HSD11B1, RAMP2, RXRA, GPR119, CYP21A2, NFKB1, SI, CBR1, CYP3A4, RXRB, UGT1A4, RAMP1, GANC
